Paper: PMC10615405
Gene lists read by software from the paper's tables and supplementary files (Rummagene). Names were converted to human gene symbols, whatever the organism studied; row order is not kept.

Column: hs9-7-e977-s001.docx-2-AP3B1
Genes (11): ATM, FANCC, GATA2, HOXA11, PMS2, RAC2, RPS24, SOS1, TCN2, TERT, XRCC2

Column: hs9-7-e977-s001.docx-2-BRCA2
Genes (11): ATR, BLM, FANCD2, GFI1, KLF1, PTPN11, RAD51C, RPS26, SPRED1, TINF2, WIPF1

Column: hs9-7-e977-s001.docx-2-BRIP1
Genes (10): BRCA1, CD40LG, FANCE, HAX1, LIG4, NLRP1, PUS1, RBM8A, RPS7, USB1

Column: hs9-7-e977-s001.docx-2-CSF3R
Genes (9): CALR, CBL, EIF2AK3, FANCF, LAMTOR2, MLH1, RAD51, RUNX1, VPS13B

Column: hs9-7-e977-s001.docx-2-CXCR4
Genes (10): CDAN1, EPO, FANCG, JAK2, LYST, MSH2, RPL11, SAMD9, SBDS, WAS

Column: hs9-7-e977-s001.docx-2-DKC1
Genes (10): CEBPA, FANCI, MPL, MRTFA, MSH6, PRF1, RPL35A, SBF2, SLC37A4, WRAP53

Column: hs9-7-e977-s001.docx-2-ELANE
Genes (10): ABCB7, CHEK2, FANCL, MYH9, NHEJ1, NHP2, RPL5, SEC23B, SLX4, THPO

Column: hs9-7-e977-s001.docx-2-ERCC4
Genes (10): AK2, CTC1, FANCM, NBN, NOP10, NRAS, RNF168, RPS10, SLC19A2, SRP72

Column: hs9-7-e977-s001.docx-2-FANCA
Genes (9): ALAS2, EPCAM, G6PC3, NF1, PALB2, RAF1, RPS17, SLC25A38, STK4

Column: hs9-7-e977-s001.docx-2-FANCB
Genes (9): ANKRD26, GATA1, GLRX5, PAX5, RAB27A, RPS19, SHOC2, TCIRG1, TP53

Column: hs9-7-e977-s001.docx-4-gene
Genes (193): ADAM19, ADAM28, AIF1, ALDOA, ANKRD12, ANXA1, AQP3, ARHGAP24, ARPC1B, B2M, BANK1, BCL11A, BHLHE40, BIRC3, BIRC5, BLK, BTF3, C12orf57, CCL3, CCL4, CCL5, CCNI, CCR7, CD22, CD27, CD37, CD48, CD52, CD74, CD79A, CD8A, CEMIP2, CENPF, CIRBP, CLIC3, CLSPN, CMC1, CMIP, CNOT6L, COBLL1, CORO1B, COTL1, COX4I1, COX5B, CREM, CST7, CTSW, DNTT, DUSP1, DUSP2, EEF1A1, EEF1B2, EIF1, EIF3E, ERP29, EZR, FAU, FCER1G, FCER2, FCGR3A, FGFBP2, FOS, FOXP1, FTH1, GNLY, GSPT1, GUK1, GZMA, GZMB, GZMH, GZMK, H1-5, HELLS, HINT1, HLA-A, HLA-DPA1, HLA-DPB1, HLA-DRA, HLA-DRB1, HOPX, HSP90AB1, HSPA8, IFNGR1, IGLL1, IL32, IL7R, ITGB1, JUNB, JUND, KLF2, KLF6, KLRD1, KLRF1, KLRG1, LDHB, LEF1, LEPROTL1, LMNA, LTB, LYAR, MAL, MAP3K8, MARCHF1, MARCKS, MCM5, MCM7, MEF2C, METRNL, MKI67, MS4A1, MT-ATP6, MT-CO1, MT-CO3, MT-ND2, MYOM2, NACA, NAP1L1, NCOR2, NFKB1, NIBAN3, NKG7, NOP53, NOSIP, NPM1, NUSAP1, PABPC1, PASK, PAX5, PCLAF, PCNA, PDE3B, PELI1, PFDN5, PIK3IP1, PPP1CB, PRF1, PSMB1, PTGDS, PTPRE, RAB8B, RACK1, RCAN3, REL, RGS10, RRM2, RUNX3, S100A10, S100A11, S100A4, SARAF, SC5D, SELL, SERF2, SERP1, SESN3, SET, SF1, SLC7A5, SMAP2, SMCHD1, SNRPD2, SNX9, SPCS1, SPIB, SPON2, SRGN, STMN1, SYNE1, SYTL3, TCF4, TCF7, TCL1A, TIMP1, TK1, TMSB4X, TNFRSF4, TOMM7, TOP2A, TPT1, TRABD2A, TRADD, TYMS, TYROBP, UBA52, UBL5, UQCRB, VIM, VPREB1, VPREB3, WHAMM, ZEB1, ZEB2, ZNF267

Column: hs9-7-e977-s001.docx-5-Cluster
Genes (8): C12orf57, C2, C3, C4A, C5, C6, C7, C9

Column: hs9-7-e977-s001.docx-5-Genes
Genes (9): CD69, DDX17, FLNA, IL7R, KLF6, LEF1, SARAF, SLC7A5, STMN1

Column: hs9-7-e977-s001.docx-6-gene
Genes (137): AAK1, ACP5, ACTB, ACTG1, ACTN1, AGO2, AHSP, ANXA2, APLP2, AQP3, ARPC1B, ATP5F1E, BACH1, BCL11B, BTG1, CA1, CA2, CAPG, CD2, CD27, CD37, CD38, CD3D, CD3E, CD3G, CD52, CD7, CD74, CD79A, CD82, CD83, CHPF, CLIC1, COTL1, CPNE5, CRIP1, CXCR4, CYBA, DERL3, ERN1, EZR, FAM133B, FCER2, FKBP11, FKBP2, FNDC3B, FYB1, GAPDH, GAS6, GIMAP1, GIMAP4, GIMAP7, HBA1, HBA2, HBB, HBD, HBG1, HBG2, HBM, HLA-C, HLA-DPA1, HLA-DPB1, HLA-DQB1, HLA-DRA, HLA-DRB1, HLA-DRB5, HSP90AB1, HVCN1, IER2, IL32, IL4R, IL7R, INPP4B, ITM2C, JPT1, JSRP1, JUN, JUND, LAPTM5, LEF1, LGALS1, LGALS3, LYN, MAL, MEF2C, MT-ATP6, MT-CO2, MT-CO3, MT-CYB, MT-ND2, MT-ND3, MZB1, NCF1, NCOR2, NFKB1, NUCB2, NUCLEOLIN, OXNAD1, PDIA4, PLCG2, PLPP5, PRDM1, PRDX4, PRRC2C, PTMA, RAB8B, RAC2, REL, S100A4, S100A6, SDC1, SDF2L1, SGK1, SIL1, SLAMF7, SMAP2, SMCHD1, SNX9, SPAG4, TCL1A, TCOF1, TLR10, TMEM123, TMEM273, TMSB10, TMSB4X, TNFRSF13B, TNFRSF17, TRIB1, TSC22D3, TXNIP, UCP2, VIM, VPREB3, XBP1, YBX3, ZFP36L2

Column: hs9-7-e977-s001.docx-7-gene
Genes (147): ADGRG3, AIF1, ANXA2, APOBEC3A, APOC1, APOE, ARG1, ARPC1B, ARPC2, ASF1B, B2M, C12orf75, C1QA, C1QB, C1QC, CAPG, CD14, CD1C, CD1D, CD74, CD93, CDKN1C, CDT1, CEACAM1, CENPM, CEP55, CFP, CHCHD2, CLEC10A, CLEC4E, CLEC7A, CREBL2, CSF3R, CST3, CST7, CXCL2, CXCL8, CYP4F3, ENHO, EREG, F13A1, FABP3, FCAR, FCER1A, FCGR3A, FCN1, FEZ1, FGL2, FMNL1, FOXM1, FPR1, FTH1, FTL, FUOM, GAPDH, GATM, GBP1, GPBAR1, GSTP1, HELLS, HES4, HLA-B, HLA-DMA, HLA-DMB, HLA-DOA, HLA-DPA1, HLA-DPB1, HLA-DQA1, HLA-DQB1, HLA-DRA, HLA-DRB1, ID1, IER3, IFITM2, IFITM3, IGF1, IL13RA1, ITGB7, ITM2C, LCN2, LGALS2, LMNA, LST1, LTF, LYN, LYZ, MARCKS, MARCO, MCL1, MGAM, MKI67, MS4A7, MT-ND1, MT-ND2, MTSS1, MYBL2, NAMPT, NAP1L1, NDRG2, NPC2, NUSAP1, OAZ1, PCLAF, PEA15, PECAM1, PHGDH, PLD4, PON2, PPP1R14A, PSME2, PTPRE, RBP7, RHOC, RRAS, RRM2, S100A11, S100A12, S100A8, S100A9, SELENOP, SERPINA1, SIGLEC10, SLC11A1, SLC25A5, SLC40A1, SLC7A7, STMN1, TCF7L2, THBS1, TIMD4, TK1, TMSB4X, TOP2A, TPX2, TREM1, TUBA1B, TYMP, TYMS, TYROBP, UHRF1, VAMP5, VCAM1, VCAN, VEGFA, WARS1, YBX1, ZWINT
